Gene lists read by software from the paper's tables and supplementary files (Rummagene). Names were converted to human gene symbols, whatever the organism studied; row order is not kept.

Genes (5): CDK12 CDK17 CDK18 CDK19 CDK20
Column: ganc-12-01.nxml--Target_gene
Caption: cDNA using innuSCRIPT One Step RT_PCR SyGreen kit (ANALYTIK JENA). Primers listed in Table **2**  Table 2: Primers sequences used in qPCRCDK11CDK12CDK17CDK18CDK19CDK20

Paper: PMC8018704
